Paper: PMC6906305
Gene lists read by software from the paper's tables and supplementary files (Rummagene). Names were converted to human gene symbols, whatever the organism studied; row order is not kept.

Column: 41598_2019_55135_MOESM1_ESM.docx-3-Partition
Caption: chromosome arms in all karyotypes and intercalated stronger and weaker signals at random (Fig. **S1**)  supplementary information
Genes (4): EXOSC10 EXOSC2 EXOSC8 EXOSC9
